Source: Rummagene, which extracts columns of genes from supplementary tables. Genes are given as human symbols even where the study used another organism, and not in the table's order.

Genes (25): COMP, SPARC, P3H1, GREM1, SERPINH1, FGF2, AREG, VIM, SGCD, COL4A2, CD86, CDH6, SERPINE2, THY1, MATN3, GPX7, SPON1, ABI3BP, VCAN, MMP3, CADM1, IL18R1, SNAI2, LAMA2, COL1A1
Column: peerj-08-8489-s003.docx-0-Genes
Caption: of the 25 EMT-related genes examined in this study can be found in the **Table S1**  The primer sequence of the EMT-related genes  Click here for additional data file

Genes (432): RGS4, RAC2, IL1B, ITIH3, RASGRP3, LMOD1, SLIT3, P3H1, FCGR2B, SIGLEC1, MFSD1, SFRP4, ITGB3, HLA-DPB1, TLR7, PTGER4, TPST2, MXRA5, THBS1, IGSF6, LILRB1, KCNJ8, PMEPA1, ECM1, FBLN5, TPM4, C1QB, MS4A6A, COL6A2, SLC6A8, LY86, APBB1IP, NCF4, TYROBP, SPOCK1, SELL, F13A1, HCK, SGCG, ZAP70, WNT2, GAS1, ITGA5, FAS, ADAM12, FSTL1, SPARC, SDC1, PVR, TRAT1, IKZF1, FAP, LAIR1, COL14A1, FUCA1, IL15, MFAP5, SELPLG, CD48, PRF1, ADGRA2, VSIG4, BIN2, ITGB1, LCK, CAP2, NID2, CD3D, CCN1, GLRX, BASP1, MMP2, CXCL1, ITIH5, CD69, COL1A2, MMP1, TNFRSF11B, RHOG, HCLS1, TNFRSF12A, CD14, DST, MCM7, NFKBIA, PRKG1, CD200, FCGR2A, PCOLCE2, CILP, FBN1, CD37, CRLF1, HLA-B, TNC, PFN2, HTRA1, CLEC7A, FGL2, TFEC, PTX3, SPP1, PDLIM4, AIF1, NOX4, CADM1, MSX1, PLAUR, COL15A1, LRP1, ACTA2, VEGFC, GEM, COL5A3, SERPINE2, LAMC1, GADD45B, IRF8, MS4A4A, FLI1, PLOD3, LOX, BCL2A1, PTPRCAP, CXCL9, IL18R1, TGM2, ITGA4, ZFPM2, PCOLCE, RABGAP1L, SH2D1A, LGALS9, MATN3, BMP1, NOTCH2, FGR, CD27, MMP14, MSN, MAF, CLEC2B, RSAD2, EGFL6, CSTA, GIMAP4, GPX7, CD300A, TPM1, COL4A1, CCN2, GZMB, PLOD2, GADD45A, TFPI2, CD247, ASPN, TAGLN, CD93, AOAH, ANPEP, LOXL1, SNAI2, SPON1, EMCN, ITGAL, PPIB, PSTPIP1, WNT5A, CALD1, FASLG, COL6A3, MMP3, CXCL6, ITGB5, PAPPA, FYB1, LILRB2, IL2RB, GZMH, SCG2, RARRES2, MICAL1, EFEMP2, QSOX1, CD2, INHBA, ENPP2, PMP22, HLA-F, CXCL12, IGFBP2, COL3A1, EVI2B, CCR1, CST7, GZMK, TNFRSF1B, GBP2, GJA1, LTB, SFRP1, LAPTM5, COL5A2, PLPPR4, PTHLH, FRZB, CASP1, CCDC69, PLXDC1, CD33, TIMP3, MAFB, LDB2, CD53, MYLK, GMFG, FMOD, FBLN1, CDH5, ELN, IL18RAP, FLNA, TIMP1, APLP1, POSTN, LST1, ARHGEF6, C1QA, COL4A2, SAMSN1, MSR1, EDIL3, TCF21, ATP8B4, CH25H, HDC, MNDA, CTSS, SLIT2, ERG, CD74, SERPINH1, OLFML1, IGFBP3, SAT1, EMP3, KLRB1, BGN, ENO2, DDR2, NT5E, DCN, LY96, ZEB2, SRGN, CD163, LYZ, MYO1F, OXTR, COL16A1, TRAF3IP3, WIPF1, CCN4, JUN, TNFAIP3, PTGER3, SERPING1, CDH6, MEST, IL6, PIK3R5, LRRC15, TNN, SERPINE1, IL4R, C3AR1, HLA-E, CD86, ISLR, VEGFA, AREG, ACTG2, AOC3, ADAMTS5, S100A8, COX7A1, MYL9, SULF1, ADCY7, DIO2, COL1A1, ALOX5AP, DOCK2, GMIP, COMP, PTGER2, SNTB1, GIMAP6, CD52, ENPEP, CCL5, ECM2, RGS1, BTK, PCDH12, LRRC32, CALU, NCF2, LPXN, THBS2, ITGAM, RHOH, ZNF423, CD59, LGALS1, TGFB1, TCIRG1, LAMA3, MGP, CDH11, TLR2, SLA, IGF1, LCP2, FERMT2, GNLY, LAMA1, RNASE6, IL2RG, SGCD, SH2B3, PTGIS, CXCL14, ITK, SDC4, HLA-DRA, ARHGDIB, GLIPR1, COL7A1, VCAM1, THY1, LSP1, EDNRA, DPYSL3, LAMA2, KDR, IL32, GPC1, NCKAP1L, LOXL2, CCR7, GPR65, ITGAV, COL10A1, PTPRE, FOXF1, PLXNC1, NKG7, ADAM8, SCUBE2, ID2, RAB27A, VIM, HGF, CYBB, FGF2, COPA, FCER1G, ABI3BP, OLFML2B, GREM1, COL11A1, ARHGAP28, FBN2, PDGFRB, S100A9, PRSS2, TGFBR3, VAV1, TNFSF4, CDH2, CD44, TPM2, DKK1, CAPG, PLOD1, P2RY14, RASSF2, FBLN2, PTPRC, SGCB, IGFBP4, TGFBI, GBP1, RUNX1T1, LUM, FSTL3, FN1, IL10RA, FOXC2, TAP1, FPR1, CD248, VCAN, IL7R, ABCA6, CORO1A, PVRIG, HLA-G, HLA-DMA, COL5A1, SAMHD1, HLA-DPA1, PDE2A, TPP1, FMO1, RHOB, PRRX1, CSF1R, RAMP3, VNN2, ITGBL1, COL8A2, BDNF, CLEC4A, LAMC2, ITGA2, PLEK, ITGB2, ITM2A, HEPH
Column: peerj-08-8489-s001.xlsx-Fig_1_GSE16091-https_www_ncbi_nlm_nih_gov_geo_query_acc_cgi_acc_GSE16091
Caption: Raw data  Click here for additional data file

Genes (451): CALU, SAT1, HCLS1, C3AR1, CSF1R, C1QA, ITGBL1, IGFBP3, CAP2, TPM4, TGFBI, LAMA1, ITGB5, DCN, TGFB1, RSAD2, TRAF3IP3, IKZF1, SNAI2, LILRB1, NCKAP1L, FMOD, IL10RA, SERPING1, OLFML1, RNASE6, MNDA, SLIT2, DOCK2, MAFB, FBN1, CCN1, TNC, SCG2, DAB2, RHOG, CDH2, PLOD1, SDC1, PMP22, SGCB, NTM, CASP1, EMP3, TGFBR3, RGS1, SPOCK1, SERPINE2, CCR1, HLA-DRA, HLA-DPA1, SERPINH1, CD53, LOXL2, FCGR2B, LCK, SPP1, CDH11, CCL5, TFEC, MSX1, S100A9, LSP1, NT5E, PTPRE, HLA-F, MS4A4A, ANPEP, IL4R, COL16A1, GAS1, COL15A1, CD247, CD248, GEM, NCF2, PCOLCE2, VAV1, MXRA5, GADD45A, NFKBIA, CLEC2B, SELPLG, TPST2, MATN2, PTX3, AOAH, EFEMP2, PFN2, MMP1, PVR, GLIPR1, GMIP, ITGB2, ZEB2, ENPP2, CILP, LAMA3, RASGRP3, GPX7, TYROBP, ITK, CD74, FSTL3, ID2, LILRB2, LRRC15, CLEC4A, MYL9, COL5A2, POSTN, SCUBE2, PRSS2, PRKG1, IL2RB, CXCL1, DKK1, GREM1, PTGER2, GLRX, FGF2, LAMA2, EGFL6, PDE2A, TRAT1, ISLR, FOXC2, MSN, ABCA6, PIK3R5, EDNRA, PLOD2, NCF4, PCDH12, APLP1, RAC2, BMP1, SELL, IL18RAP, BDNF, MFSD1, SFRP4, VCAN, CDH5, MAGEE1, CXCL9, LRRC32, COL10A1, CXCL12, BASP1, GZMB, MYO1F, TIMP3, ITGA5, ITGA4, ECM1, PLOD3, PLXDC1, GPR65, VEGFC, MEST, ITGB3, CD302, ITGAM, SAMSN1, MGP, LOX, SGCD, VIM, ARHGDIB, CALD1, C1QB, SPON1, ITM2A, CD52, COPA, LYZ, ADAMTS5, ELN, TCIRG1, ADAM12, PDLIM4, GNLY, HLA-DMA, ACTA2, PTGER3, LTB, VEGFA, CXCL8, FAS, PPIB, GMFG, OLFML2B, SULF1, TNFAIP3, COL1A1, TLR7, RABGAP1L, CD163, RARRES2, FOXF1, HCK, LY86, PLEK, HTRA1, SH2B3, SERPINE1, DPYSL3, WNT2, FMO1, ALOX5AP, GIMAP5, CAPG, BIN2, GZMH, PTHLH, TNN, SPON2, SLA, FAP, TPM2, FBLN1, COL6A2, COL3A1, WNT5A, PLXNC1, MMP14, ATP8B4, ECM2, FGR, ZAP70, AREG, TNFRSF1B, IL15, TFPI2, IL2RG, BCL2A1, BGN, GPC1, TLR2, ENPEP, CLEC7A, SIGLEC1, GIMAP6, COL1A2, TPP1, GZMK, TENM4, BTK, PTPRC, LAIR1, TNFRSF11B, ARHGAP15, NID2, DIO2, CD93, RGS4, IL6, F13A1, RASSF2, CCN2, VSIG4, ARHGEF6, FSTL1, RAB27A, PTGIS, SAMHD1, ITGB1, CCN4, GJA1, RAMP3, CD59, MFAP5, COL4A1, THBS1, PTPRCAP, PRF1, LAPTM5, PLPPR4, ITIH5, IGFBP4, CD14, CD300A, JUN, NOX4, CD37, CADM1, PMEPA1, FBLN5, FGL2, COL5A3, CD44, MS4A6A, NKG7, GIMAP4, FUCA1, IGFBP2, IGF1, LMOD1, CD48, IGSF6, ABI3BP, LCP2, IL18R1, THBS2, LOXL1, OXTR, IL1B, FRZB, EMCN, P2RY14, NNMT, FCER1G, S100A8, LRP1, ZNF423, PDGFRB, ITGA2, MICAL1, PLAUR, ZFPM2, HGF, FZD8, SPARC, IL32, KCNJ8, TAP1, RHOH, CCDC69, THY1, CD3D, CH25H, ITGAL, KDR, FLI1, CTSS, WIPF1, CXCL14, COL12A1, COL5A1, PCOLCE, MSR1, HEPH, CD33, CXCL6, LST1, MAF, MCM7, FN1, SGCG, GADD45B, ARHGAP28, VCAM1, KLRK1, VNN2, HLA-E, INHBA, MATN3, CD69, FBN2, CORO1A, IRF8, CST7, NME8, FPR1, APBB1IP, COMP, FASLG, TPM1, RUNX1T1, LPXN, ADCY7, QSOX1, MYLK, FLNA, PVRIG, COL7A1, PTGER4, SLC6A8, TNFSF4, DDR2, HLA-B, TCF21, PSTPIP1, EVI2B, ACTG2, ERG, LDB2, FCGR2A, SFRP1, COL11A1, SLIT3, IFI30, AOC3, EDIL3, KLRB1, CDH6, SH2D1A, HLA-DPB1, COLGALT1, ASPN, COL6A3, ADAM8, CCR7, FERMT2, CD200, CYBB, COL8A2, TNFRSF12A, LUM, LY96, TAGLN, SDC4, CRLF1, LAMC2, ITGAV, LGALS1, LAMC1, COX7A1, SP140, CTHRC1, COL4A2, CD2, P3H1, MMP2, FYB1, IL7R, PAPPA, HLA-G, COL14A1, FBLN2, CSTA, SRGN, ENO2, CD86, MMP3, TGM2, ITIH3, GBP2, ADGRA2, RHOB, SNTB1, GBP1, NOTCH2, TIMP1, DST, PRRX1, HDC, AIF1, CD27, LGALS9
Column: peerj-08-8489-s001.xlsx-Fig_1_GSE39055-https_www_ncbi_nlm_nih_gov_geo_query_acc_cgi_acc_GSE39055
Caption: Raw data  Click here for additional data file

Genes (15): VIM, CDH6, CD86, GPX7, GREM1, CADM1, IL18R1, SNAI2, FGF2, THY1, ABI3BP, SGCD, P3H1, SPARC, COMP
Column: peerj-08-8489-s001.xlsx-Fig_4-OS
Caption: Raw data  Click here for additional data file

Genes (15): LAMA2, VIM, VCAN, COL1A1, SERPINE2, ABI3BP, SPON1, COL4A2, IL18R1, THY1, AREG, MATN3, MMP3, COMP, SERPINH1
Column: peerj-08-8489-s001.xlsx-Fig_4-RFS
Caption: Raw data  Click here for additional data file

Genes (18): P3H1, MATN3, CADM1, SNAI2, AREG, SERPINE2, THY1, GPX7, SERPINH1, COL1A1, VIM, LAMA2, COL4A2, CDH6, ABI3BP, FGF2, VCAN, SPARC
Column: peerj-08-8489-s002.xlsx-Tumor-Gene; peerj-08-8489-s002.xlsx-Stroma-Gene; peerj-08-8489-s002.xlsx-FC-Gene
Caption: Raw data: PCR  Click here for additional data file

Genes (7): MMP3, COMP, GREM1, SPON1, SGCD, IL18R1, CD86
Column: peerj-08-8489-s002.xlsx-Tumor-Gene_1; peerj-08-8489-s002.xlsx-Stroma-Gene_1; peerj-08-8489-s002.xlsx-FC-Gene_1
Caption: Raw data: PCR  Click here for additional data file

Paper: PMC7003688
